Gene lists read by software from the paper's tables and supplementary files (Rummagene). Names were converted to human gene symbols, whatever the organism studied; row order is not kept.

Genes (2273): A2M, AASDH, AASS, ABCA3, ABCB1, ABCC2, ABCD1, ABCG1, ABHD17C, ABI3, ABLIM1, ABO, ABRAXAS1, ABTB3, ACACB, ACAT1, ACE, ACER1, ACKR3, ACOT7, ACOX3, ACP5, ACRBP, ACSL1, ACSL4, ACSM3, ACSS2, ACTA2, ACTG2, ACTN1, ACTN4, ACTR5, ACVR1C, ACVR2A, ACVR2B, ADAM19, ADAM28, ADAM8, ADAM9, ADAMTS10, ADAMTS6, ADCK1, ADD3, ADGRG1, ADGRG5, ADORA2A, ADPRH, ADPRM, ADRB1, ADRB2, ADTRP, AEBP1, AFAP1L2, AGAP1, AGAP3, AGBL2, AGBL3, AGMAT, AGO4, AGPAT2, AGPAT4, AGT, AGTPBP1, AHI1, AIF1, AK5, AKAP3, AKAP5, AKR1C3, AKT3, ALB, ALCAM, ALDOC, ALG8, ALKBH8, ALOX5AP, ALPK1, ALS2CL, AMIGO3, AMMECR1, AMPD3, ANK3, ANKMY2, ANKRD16, ANKRD18A, ANKRD34A, ANKRD35, ANKS6, ANLN, ANO9, ANXA1, ANXA2, ANXA5, AOAH, AP1S3, APBB1, APEX1, APLP2, APMAP, APOA2, APOBEC3A_B, APOBEC3B, APOBEC3C, APOBEC3F, APOBEC3G, APOBEC3H, APP, APPL1, AQP3, ARAP2, ARFIP1, ARHGAP11A, ARHGAP11B, ARHGAP18, ARHGAP21, ARHGAP25, ARHGAP5, ARHGEF10, ARHGEF11, ARHGEF12, ARHGEF18, ARHGEF28, ARHGEF4, ARID5A, ARL1, ARL4C, ARL4D, ARL6IP1, ARMCX4, ARMH1, ARRB1, ARRDC2, ARSD, ASAP1, ASB2, ASCL2, ASF1B, ASL, ASPHD2, ASPM, ASTL, ASXL2, ATAD2, ATL1, ATM, ATP10D, ATP1B1, ATP1B2, ATP2B4, ATP8B3, ATP8B4, ATP9A, ATXN1, ATXN7, AURKA, AURKB, AUTS2, AXIN1, AXL, B3GAT1, B3GNT5, B3GNT7, B3GNT8, B4GALNT3, B4GALT4, B4GALT5, BACH2, BARD1, BATF, BAZ2B, BBOF1, BBS10, BBS12, BBS5, BCL11B, BCL2, BCL2L11, BCL9, BCLAF3, BEND5, BEST4, BEX2, BEX3, BIN2, BIRC3, BIRC5, BLMH, BMERB1, BMP1, BPGM, BPHL, BRIP1, BRPF3, BST2, BTBD8, BTG1, BTG2, BTG3, BTLA, BTNL8, BUB1, BUB1B, C11orf21, C12orf42, C12orf75, C16orf86, C17orf107, C17orf58, C1R, C1orf162, C1orf21, C1orf74, C20orf204, C20orf96, C2orf15, C2orf81, C2orf92, C3, C3AR1, C3orf52, C8orf33, C9orf72, CA6, CAB39L, CABLES1, CACFD1, CACNA1I, CACNA2D4, CADM1, CALHM2, CALM3, CAMK1, CAMK2N1, CAMK4, CAPG, CAPN5, CARD6, CARF, CARMIL1, CARMIL3, CARNS1, CASK, CASP10, CASP9, CAST, CASZ1, CBLB, CBR3, CBX5, CCDC102A, CCDC102B, CCDC112, CCDC141, CCDC150, CCDC24, CCDC30, CCDC39, CCDC57, CCDC71L, CCDC74A, CCDC86, CCL20, CCL3, CCL3L1, CCL3L3, CCL4, CCL4L1, CCL5, CCNA2, CCNB1, CCNB2, CCND1, CCND2, CCNF, CCNH, CCNQ, CCNYL1, CCR1, CCR2, CCR5, CCR6, CCR7, CCR8, CCRL2, CCSAP, CCT6B, CD101, CD109, CD160, CD2, CD200, CD200R1, CD226, CD244, CD248, CD27, CD28, CD300A, CD302, CD320, CD38, CD40, CD40LG, CD44, CD55, CD59, CD63, CD69, CD7, CD70, CD72, CD74, CD79A, CD79B, CD80, CD81, CD82, CD83, CD86, CD9, CD96, CDC14B, CDC20, CDC25B, CDC42EP3, CDC45, CDC6, CDCA2, CDCA3, CDCA5, CDCA7, CDCA7L, CDCA8, CDH23, CDHR1, CDIN1, CDK1, CDK14, CDK20, CDK3, CDKL2, CDKN1A, CDKN2A, CDKN2C, CDKN3, CDR2, CDT1, CEACAM1, CELSR2, CEMIP2, CENPA, CENPE, CENPF, CENPH, CENPI, CENPM, CENPS, CEP112, CEP126, CEP131, CEP15, CEP55, CEP68, CEP78, CERCAM, CES2, CES4A, CFAP119, CFAP418, CFAP68, CFD, CFH, CFHR4, CFL2, CHAF1A, CHCHD4, CHD7, CHI3L2, CHN1, CHPF, CHPT1, CHST12, CHST7, CIAPIN1, CILK1, CIMAP2, CIT, CKAP2, CKAP2L, CKAP4, CKS2, CLCF1, CLCN5, CLEC12A, CLIC3, CLIC5, CLMB, CLNK, CLPB, CLSPN, CLUH, CLYBL, CMC2, CMKLR1, CMTM7, CNKSR1, CNKSR2, CNNM4, CNR2, CNTLN, COG7, COL6A2, COL6A3, COL9A2, COLGALT2, COPRS, COPS2, COQ8A, CORO1C, COTL1, CPLANE1, CPNE7, CPPED1, CPSF1, CPSF4, CRACR2B, CRBN, CREB3L3, CREM, CRIP2, CRPPA, CRTC1, CRYBG2, CRYBG3, CSF1, CSGALNACT1, CSRNP1, CSRNP2, CST3, CST7, CTBP2, CTDSP2, CTH, CTLA4, CTNNA1, CTPS2, CTSC, CTSD, CTSF, CTTN, CTTNBP2NL, CUBN, CUZD1, CX3CR1, CXCL13, CXCR3, CXCR4, CXCR5, CXCR6, CYB561, CYB5D1, CYB5R5, CYFIP1, CYP2U1, CYP4F22, CYRIA, CYSLTR1, CYSLTR2, CYTH1, CYTH4, DAB2, DAB2IP, DAPK2, DBF4B, DBH, DBN1, DBNDD1, DCAF12, DCAF4, DCHS1, DCLRE1A, DCLRE1B, DDAH2, DDI2, DDIAS, DDIT4, DECR2, DENND11, DENND5A, DEPDC1, DEPDC1B, DEPTOR, DET1, DGKA, DGKH, DHCR7, DHRS13, DHRS3, DHX37, DIAPH3, DKK3, DLEC1, DLG5, DLGAP5, DMTN, DMXL2, DNAH11, DNAI3, DNAI4, DNAJB1, DNAJC6, DNHD1, DNMBP, DNMT3A, DNPH1, DOCK3, DOCK5, DOK2, DPEP2, DPF3, DPH2, DPH6, DPP4, DPY19L2, DPYD, DRAXIN, DRC2, DRC4, DRC9, DSC1, DSCC1, DSEL, DST, DSTN, DTHD1, DTL, DTWD2, DUS3L, DUSP1, DUSP10, DUSP16, DUSP2, DUSP3, DUSP4, DUSP5, DUSP6, DVL3, DYNLL1, DYNLL2, DYRK2, DZIP3, E2F3, E2F8, ECE2, ECT2, EDA, EDARADD, EEF1B2, EEF1G, EEF2, EEF2K, EEIG1, EEIG2, EEPD1, EFCAB13, EFHD2, EFNA5, EFNB1, EGR1, EGR2, EHHADH, EIF2D, EIF3E, EIF4EBP3, EIF5A2, ELOVL4, ELOVL6, EML4, EMP3, ENC1, ENPP2, ENPP3, ENPP4, ENTPD1, EOGT, EOMES, EPAS1, EPB41, EPB41L4A, EPC2, EPDR1, EPHA1, EPHA4, EPHB4, EPHX2, EPM2A, EPOR, EPS8L2, EPSTI1, ERBB2, ERMAP, ERRFI1, ESCO2, ESM1, ESPL1, ESR2, ETNK2, ETV1, ETV7, EVA1C, EVC2, EXD2, EXO1, EXPH5, EXT1, EXTL3, EYS, EZH2, F2R, F2RL2, FAAH2, FAH, FAM107B, FAM111B, FAM117B, FAM131A, FAM153A, FAM169A, FAM171A1, FAM184A, FAM20A, FAM221A, FAM241A, FAM241B, FAM3C, FAM47E-STBD1, FAM89A, FANCF, FANCI, FANCL, FARS2, FARSB, FAS, FASLG, FBLN5, FBLN7, FBP1, FBXL16, FBXO2, FBXO33, FBXO41, FBXO48, FBXO6, FCER1G, FCGR2C, FCGR3A, FCGR3B, FCRL3, FCRL6, FDXR, FECH, FEZ1, FGF11, FGFBP2, FGFRL1, FGGY, FGR, FHAD1, FHL1, FHL2, FKBP11, FKBP1A, FKBP5, FLNA, FLOT1, FLT1, FLT3LG, FLT4, FLVCR1, FMN1, FMO5, FNDC3B, FNIP2, FOS, FOSB, FOSL2, FOXD2, FOXO1, FRAT2, FRMD4B, FRY, FSBP, FTO, FUT4, FUT8, FXYD2, FYN, FZD4, FZD6, GAB2, GAB3, GABARAPL1, GAL3ST4, GALM, GALNT1, GALNT10, GALNT12, GALNT2, GALNT3, GALNT6, GAMT, GAN, GAPDH, GAS7, GATD1, GBP2, GBP4, GBP5, GCN1, GCNT1, GCNT2, GCSAM, GDAP1, GDPD1, GDPD5, GEM, GEN1, GFOD1, GFOD2, GGA2, GGH, GGT7, GIMAP1, GINS1, GINS2, GINS3, GINS4, GK5, GLA, GLB1L, GLB1L2, GLDC, GLIPR1, GLIPR1L1, GLIPR2, GLS2, GLUL, GM2A, GMDS, GNA15, GNAO1, GNB4, GNG4, GNL2, GNLY, GNPTAB, GOLGA7B, GOLIM4, GOT1, GPA33, GPAT3, GPATCH1, GPATCH4, GPD2, GPLD1, GPR137B, GPR141, GPR15, GPR155, GPR171, GPR180, GPR183, GPR25, GPR34, GPR68, GPRASP1, GPRASP2, GPRIN3, GRAMD1A, GRAMD1C, GRAMD4, GRIN2C, GRK3, GRPEL2, GSAP, GSTCD, GSTM2, GTF3C1, GTSE1, GZMA, GZMB, GZMH, GZMK, H1-3, H2AC15, H2BC15, H2BC21, H2BC9, H3C3, HAPLN3, HASPIN, HAVCR1, HAVCR2, HDAC9, HDGFL3, HDHD5, HDX, HEATR5A, HEATR6, HEATR9, HECTD2, HELB, HELLS, HERC4, HHAT, HIC2, HID1, HIPK2, HIVEP1, HJURP, HK2, HKDC1, HLA-DMA, HLA-DMB, HLA-DPA1, HLA-DPB1, HLA-DQA1, HLA-DQA2, HLA-DQB1, HLA-DQB2, HLA-DRA, HLA-DRB1, HLA-DRB5, HLCS, HMGB2, HMGB3, HMGCR, HMGN3, HMMR, HMOX1, HNRNPLL, HOMER1, HOPX, HP, HPCAL4, HPS6, HPSE, HRH2, HS6ST1, HSBP1L1, HSD11B1L, HSPA1B, HSPA6, HYAL2, HYLS1, IBA57, ICAM1, ICAM2, ICOS, ID2, ID3, IDH2, IFI16, IFI27, IFI35, IFI44L, IFI6, IFIT2, IFIT3, IFITM10, IFNG, IFNGR1, IFNGR2, IFNLR1, IFT172, IFT22, IFT38, IGF1R, IGF2R, IGFBP3, IGFBP6, IGFLR1, IL10, IL12RB2, IL17RE, IL18RAP, IL23A, IL26, IL2RA, IL2RB, IL5RA, IL6R, IL6ST, IL7, IL7R, ILDR1, IMMP2L, ING1, INPP1, INPP4B, INPP5F, INTS3, IQGAP3, IRF2BP1, IRF4, IRF7, IRF8, ISG15, ITGA1, ITGA2, ITGA3, ITGA5, ITGA6, ITGAD, ITGAE, ITGAL, ITGAM, ITGAX, ITGB1, ITM2A, ITM2C, ITPKC, ITPRID2, ITPRIPL1, IVNS1ABP, JAKMIP1, JAKMIP2, JAM3, JAML, JHY, JMJD4, JUN, JUNB, JUND, KALRN, KANSL1L, KATNB1, KBTBD2, KBTBD6, KBTBD8, KCNA3, KCNA6, KCNAB1, KCNK5, KCNN4, KCNQ1, KCNRG, KCTD11, KCTD5, KDF1, KDM8, KHK, KIAA1671, KIDINS220, KIF11, KIF14, KIF15, KIF16B, KIF18A, KIF18B, KIF19, KIF20A, KIF20B, KIF21A, KIF23, KIF2C, KIF4A, KIF5C, KIFC1, KIR2DL1, KIR2DL3, KIR2DL4, KIR2DL5B, KIR2DS1, KIR2DS4, KIR3DL1, KIR3DL2, KIR3DS1, KIZ, KLF10, KLF13, KLF2, KLF3, KLF7, KLHL17, KLHL32, KLHL41, KLHL42, KLHL6, KLRB1, KLRC1, KLRC2, KLRC3, KLRD1, KLRF1, KLRG1, KNG1, KNL1, KNSTRN, KPNA2, KRT18, KRT72, KRT73, KRT81, KRT86, LACC1, LAG3, LAIR1, LAIR2, LAMP3, LAP3, LAPTM4B, LARGE2, LARS1, LAT2, LATS2, LAYN, LCLAT1, LCMT2, LCOR, LDB1, LDHAL6A, LDHB, LDLRAP1, LEAP2, LEF1, LETM2, LGALS1, LGALS3, LGALS3BP, LGALS9, LGR6, LIAT1, LILRB1, LIM2, LIMK1, LIMS1, LIMS2, LIPC, LIPT2, LITAF, LLGL2, LMCD1, LMLN, LMNA, LMNB1, LMNTD2, LMO7, LMOD3, LPAR2, LPCAT1, LRIG1, LRP12, LRRC1, LRRC2, LRRC34, LRRC37B, LRRC57, LRRC59, LRRC8A, LRRIQ3, LRRN3, LSP1, LSR, LTB, LTBP3, LTBP4, LXN, LY96, LYAR, LYN, LYST, MAD2L1, MAF, MAFF, MAGEE1, MAL, MAMDC4, MAML2, MAMLD1, MAMSTR, MANEAL, MAOB, MAP1LC3A, MAP3K10, MAP3K5, MAP3K8, MAPK1, MAPK6, MARK4, MASP2, MATCAP2, MATK, MB21D2, MBLAC1, MBLAC2, MBOAT7, MCAT, MCC, MCM10, MCM2, MCM4, MCM5, MCM6, MCM8, MCUB, MDC1, MDM2, MEGF11, MEGF6, MELK, MEOX1, MEST, METRNL, METTL1, MFSD2A, MGAT4A, MGAT5, MID2, MIER2, MINDY1, MIOS, MIPEP, MISO1, MKI67, MLC1, MLXIP, MMEL1, MMP11, MMP28, MMS22L, MND1, MORC2, MORC4, MORN3, MPI, MPP1, MPP7, MPST, MPZL1, MPZL3, MREG, MRPS33, MS4A1, MS4A6A, MSRB2, MSS51, MTERF2, MTERF3, MTFP1, MTFR2, MTHFD1, MTHFD2, MTMR11, MTRR, MTSS1, MTUS1, MUC12, MVB12B, MVK, MX1, MXD4, MXI1, MXRA8, MYADM, MYB, MYBL1, MYC, MYCBP2, MYH3, MYLK, MYO1C, MYO1D, MYO1E, MYO1F, MYO3B, MYO5B, MYO5C, MYO6, MYO7A, MYOM2, MZB1, NAALADL1, NAB1, NABP1, NAGLU, NAMPT, NAP1L2, NAPB, NATD1, NAV1, NAV2, NBL1, NBPF3, NCALD, NCAM1, NCAPD2, NCAPG, NCAPG2, NCF4, NCK2, NCKAP1, NCR1, NDC80, NDFIP1, NDFIP2, NDST2, NECTIN3, NEDD4, NEIL3, NEK10, NEK2, NEK8, NELL2, NEO1, NFATC1, NFATC2IP, NFATC3, NFIA, NFKB1, NFKBIE, NFKBIZ, NFYB, NHERF1, NHS, NHSL2, NIBAN1, NINL, NKAPD1, NKG7, NLRP3, NLRP7, NME4, NME8, NMNAT1, NMUR1, NOD2, NOG, NOL4L, NOP53, NOSIP, NOTCH1, NPAT, NPHP3, NPL, NPM3, NR1D1, NR3C2, NR4A1, NR4A2, NRBP2, NRCAM, NRSN2, NSF, NSG1, NT5E, NTN4, NUAK1, NUAK2, NUGGC, NUS1, NUSAP1, OAS1, OAS3, OASL, OCRL, OMD, ORC1, OSBPL3, OSBPL5, OSGEPL1, OSM, OTOF, OTUB2, OTUD3, OXNAD1, P2RY10, P2RY14, PABPC1, PACSIN1, PADI4, PAG1, PAICS, PAIP2B, PAK6, PALLD, PALM2AKAP2, PALS1, PAM, PANK1, PANX1, PAQR4, PAQR6, PAQR8, PARD6G, PARS2, PARVB, PASK, PATJ, PATL2, PAXIP1, PBK, PBX2, PBX3, PCDH12, PCDHGA10, PCDHGA7, PCDHGB3, PCLAF, PCNX2, PCOLCE, PCSK4, PCSK5, PCTP, PCYOX1, PCYT2, PDCD1, PDCD1LG2, PDE3B, PDE4B, PDE4D, PDE4DIP, PDE7A, PDE7B, PDE8A, PDGFD, PDGFRB, PDIA6, PDK1, PDK4, PDLIM1, PDLIM4, PDLIM7, PDZD11, PDZD2, PDZD4, PEAK1, PELI1, PELO, PEX11A, PEX11G, PFKFB3, PFKM, PFKP, PFN2, PGBD4, PGGHG, PHC2, PHETA1, PHETA2, PHEX, PHF13, PHF14, PHGDH, PHLDA1, PHLDB3, PHLPP1, PHTF2, PI16, PIAS3, PIF1, PIGW, PIGX, PIK3AP1, PIK3C2B, PIK3C3, PIK3IP1, PIK3R1, PIK3R3, PIM3, PIMREG, PIP4P2, PIP5K1B, PJVK, PKD1L3, PKIA, PKM, PKMYT1, PLAAT3, PLAAT5, PLAC8, PLAG1, PLCB1, PLCG2, PLEK, PLEKHA1, PLEKHA5, PLEKHA7, PLEKHB1, PLEKHF1, PLEKHG1, PLEKHG3, PLEKHN1, PLEKHO2, PLET1, PLK1, PLK3, PLP2, PLPP1, PLS1, PLSCR1, PLSCR3, PLXDC1, PLXNB2, PLXNC1, PLXND1, PMAIP1, PMCH, PMEL, PMEPA1, PMF1, PMF1-BGLAP, PMP22, PMS2, PNMA3, PNPLA6, PNPO, POC1A, PODN, POFUT4, POLQ, POLR1A, POLR3A, POLR3F, POMGNT1, POMT2, PON2, POR, POU2AF1, PPARGC1B, PPFIBP1, PPFIBP2, PPM1L, PPP1R15A, PPP1R16B, PPP2R2B, PRC1, PRDM1, PRDM5, PRF1, PRIMPOL, PRKCA, PRKCB, PRKN, PRMT2, PRMT2IP, PROCR, PROK2, PRPS2, PRR11, PRR14L, PRR29, PRR4, PRR5, PRR5-ARHGAP8, PRR5L, PRRG4, PRRT1, PRRT3, PRSS23, PRXL2A, PRXL2B, PSIP1, PSRC1, PSTPIP2, PTCH1, PTGDR, PTGDR2, PTGDS, PTGER4, PTGIS, PTGR2, PTMS, PTPN11, PTPN18, PTPN22, PTPN7, PTPRE, PTPRM, PTPRN2, PTTG1, PUSL1, PVR, PVRIG, PWWP2B, PXMP2, PXN, PXYLP1, PYHIN1, PYROXD2, PZP, QPCT, QPRT, QTMAN, R3HDM4, RAB11FIP1, RAB11FIP5, RAB27A, RAB27B, RAB29, RAB30, RAB34, RAB36, RAB38, RAB6B, RAB8B, RAB9A, RABEPK, RAD23B, RAD51, RAD51AP1, RAD54B, RALGDS, RALGPS1, RAP1B, RAP1GAP2, RAP2A, RAP2B, RAPGEF1, RARG, RASA3, RASD1, RASGEF1A, RASGEF1B, RASGRF2, RASGRP2, RASGRP3, RASL11A, RASSF1, RASSF3, RASSF4, RBAK, RBM18, RBM20, RBM44, RBM45, RBPJ, RCAN1, RCAN2, RCAN3, RCBTB2, RCE1, RCHY1, RDH10, RDM1, REC8, RECQL4, REEP2, REEP3, REEP6, REL, RELB, RENBP, RERE, RETREG1, RFLNB, RGCC, RGS1, RGS10, RGS13, RGS19, RGS2, RGS3, RGS9, RHBDD2, RHBDF2, RHOB, RHOC, RHOU, RHPN1, RIC3, RIMKLB, RIMS3, RIN1, RIOK2, RIOX2, RIPOR2, RLIG1, RMDN2, RMI2, RNF135, RNF144A, RNF144B, RNF157, RNF166, RNF19A, RNF207, RNF214, RNF24, RNLS, ROBO3, RORC, RP2, RPAP1, RPH3AL, RPL10A, RPL11, RPL13, RPL13A, RPL14, RPL18, RPL19, RPL22, RPL23, RPL26, RPL27, RPL27A, RPL28, RPL3, RPL30, RPL31, RPL32, RPL34, RPL35, RPL35A, RPL36, RPL37, RPL37A, RPL38, RPL4, RPL5, RPLP1, RPLP2, RPP25, RPS10, RPS10-NUDT3, RPS12, RPS13, RPS14, RPS15A, RPS16, RPS18, RPS20, RPS21, RPS23, RPS24, RPS25, RPS27A, RPS29, RPS3, RPS4X, RPS5, RPS6, RPS6KA2, RPS6KL1, RPS8, RPS9, RRAS, RRM2, RTKN2, RUFY3, RUNDC3B, RUNX2, RUSC1, RUSC2, RYR2, RYR3, S100A10, S100B, S1PR1, S1PR4, S1PR5, SAC3D1, SACK1D, SAMD12, SAMD3, SAMSN1, SAP30L, SARAF, SARDH, SAT1, SATB1, SAV1, SAXO4, SBF2, SBK1, SCARB1, SCD, SCD5, SCML1, SCML4, SCRG1, SCUBE3, SDC4, SDCCAG8, SDE2, SDR42E1, SEC14L2, SEL1L3, SELL, SELP, SEMA3A, SEMA4A, SEMA4C, SEMA4F, SEMA7A, SENP3, SERINC5, SERPINA1, SERPINB6, SERPIND1, SERPINE2, SERPINI1, SESN1, SESN2, SESN3, SESTD1, SETD7, SEZ6, SFMBT1, SFMBT2, SGCD, SGK1, SGMS1, SGO1, SGO2, SGPL1, SGPP2, SGSH, SGSM1, SGTB, SH2D1B, SH2D2A, SH2D3A, SH3BGRL2, SH3BP5, SH3TC1, SH3YL1, SHC4, SHCBP1, SIGLEC10, SIK1, SIPA1L1, SIRPG, SKA1, SKA3, SKIL, SLA, SLAMF1, SLAMF6, SLAMF7, SLC12A7, SLC15A4, SLC16A10, SLC16A3, SLC17A9, SLC1A4, SLC1A7, SLC22A23, SLC24A1, SLC25A15, SLC25A23, SLC25A37, SLC27A2, SLC27A3, SLC2A11, SLC2A3, SLC2A6, SLC2A8, SLC31A1, SLC35C1, SLC35E1, SLC37A4, SLC39A1, SLC39A8, SLC3A2, SLC40A1, SLC43A2, SLC43A3, SLC46A3, SLC48A1, SLC4A10, SLC4A4, SLC60A2, SLC6A6, SLC7A5, SLC7A8, SLC8B1, SLC9A5, SLCO3A1, SLCO4A1, SLCO4C1, SLF1, SMARCD3, SMC1B, SMC4, SMCO4, SMIM14, SMIM43, SMIM8, SMKR1, SMYD5, SNAP47, SNED1, SNRK, SNTA1, SNX13, SNX33, SNX4, SNX8, SNX9, SOAT2, SOCS1, SOCS2, SOCS3, SORBS3, SORL1, SOX13, SPAG1, SPAG5, SPARC, SPATA6L, SPATS2, SPATS2L, SPC24, SPC25, SPDL1, SPECC1, SPEF2, SPHK1, SPINK2, SPINT2, SPIRE2, SPON1, SPON2, SPP1, SPPL2A, SPRY1, SPRY2, SPRYD7, SPSB1, SPTB, SPTBN5, SREBF1, SRF, SRGAP3, SRGN, SRRT, SRXN1, SSBP2, SSBP3, SSH1, SSX2IP, ST3GAL4, ST6GALNAC4, ST7, ST8SIA1, ST8SIA6, STAMBPL1, STARD10, STARD13, STBD1, STIL, STK26, STK38, STMN1, STMN3, STOM, STPG1, STX11, STX17, STX3, STXBP1, STYK1, SULT1B1, SURF4, SURF6, SUSD1, SUSD3, SUV39H1, SVIL, SYNE1, SYNE3, SYNGR1, SYNGR3, SYNM, SYPL1, SYT11, SYTL1, SYTL2, SYTL3, TAC4, TACC3, TADA1, TADA2A, TAF4B, TAF6L, TAFA1, TANC2, TARP, TAS2R14, TASL, TBC1D19, TBC1D2B, TBC1D4, TBC1D8, TBCD, TBL1X, TBX21, TBXA2R, TC2N, TCEA3, TCF7, TCF7L2, TCP11L2, TDRD9, TEC, TEF, TENT4B, TENT5C, TES, TESK2, TESPA1, TEX30, TFEB, TFRC, TGFBI, TGFBR2, TGFBR3, TGM2, THAP9, THEM4, THEMIS2, THNSL1, THOC5, THOC6, THRA, TIAM1, TICAM2, TICRR, TIGD1, TIGD7, TIGIT, TIMP1, TIMP2, TINF2, TIPE2, TJP3, TK1, TKTL1, TLE1, TLE5, TLNRD1, TLR3, TM4SF19, TMC4, TMC8, TMCC2, TMCC3, TMEM121, TMEM123, TMEM127, TMEM14C, TMEM171, TMEM177, TMEM182, TMEM192, TMEM200A, TMEM204, TMEM220, TMEM225B, TMEM25, TMEM255A, TMEM268, TMEM273, TMEM44, TMEM53, TMEM63A, TMEM63B, TMEM63C, TMIGD2, TMOD2, TMPRSS3, TNF, TNFAIP3, TNFRSF10A, TNFRSF18, TNFRSF1B, TNFRSF25, TNFRSF8, TNFRSF9, TNFSF10, TNFSF13, TNFSF14, TNFSF4, TNFSF8, TNIP3, TNK1, TNRC6C, TNS3, TOGARAM2, TOMM7, TOP2A, TOX, TOX2, TP53I11, TP53INP1, TP63, TP73, TPCN1, TPCN2, TPI1, TPRG1L, TPST2, TPT1, TPX2, TRABD2A, TRAF3, TRAF3IP2, TRAF4, TRAK1, TRAM2, TRAT1, TRDMT1, TRIB1, TRIM16, TRIM23, TRIM3, TRIM47, TRIM59, TRIP13, TRIP6, TRMT10A, TRO, TROAP, TRPM2, TRPS1, TRUB1, TSEN2, TSEN34, TSGA10, TSHZ2, TSHZ3, TSPAN13, TSPAN17, TSPAN2, TSPAN3, TSPAN32, TSPAN4, TSPOAP1, TSPYL2, TSSK2, TSSK3, TSSK4, TTC16, TTC19, TTC22, TTC38, TTC39B, TTC8, TTK, TTL, TTN, TTYH1, TTYH2, TTYH3, TUBA1B, TUBB4A, TUFT1, TXK, TXNDC16, TXNIP, TYMP, TYMS, TYROBP, TYW2, TYW5, UAP1, UBASH3A, UBASH3B, UBE2C, UBE2D4, UBE2F, UBE2L6, UBE2T, UBL3, UBXN11, UBXN2A, UCP3, UHRF1, ULBP2, ULK2, ULK4, UNC119B, UNC80, UQCC1, URB2, USP25, USP28, USP36, USP44, USP46, USP53, USP9Y, UTP25, UTS2, VANGL1, VAV3, VCAM1, VCL, VCPKMT, VDR, VEZF1, VIPR1, VIPR2, VMP1, VPS26B, VPS33B, VPS37B, VSIG1, VSIG10, VSTM4, WARS1, WDCP, WDHD1, WDR19, WDR4, WDR45, WDR76, WDR81, WDR88, WDR90, WEE1, WFS1, WHRN, WIPF3, WIPI1, WNT10B, WSB2, XBP1, XCL1, XCL2, XPNPEP2, XRCC2, YARS1, YIPF6, YPEL1, YPEL5, ZBED2, ZBTB16, ZBTB32, ZBTB37, ZBTB44, ZBTB6, ZBTB9, ZC2HC1A, ZC3H12C, ZC3H14, ZC3H3, ZC3H6, ZCCHC14, ZCCHC18, ZEB1, ZEB2, ZFP1, ZFP14, ZFP30, ZFP36, ZFP36L1, ZFYVE9, ZHX3, ZIK1, ZMAT1, ZMYM1, ZMYND10, ZNF10, ZNF101, ZNF132, ZNF134, ZNF136, ZNF14, ZNF155, ZNF175, ZNF177, ZNF18, ZNF180, ZNF185, ZNF19, ZNF20, ZNF208, ZNF217, ZNF219, ZNF23, ZNF233, ZNF239, ZNF256, ZNF260, ZNF276, ZNF283, ZNF296, ZNF30, ZNF302, ZNF324, ZNF331, ZNF337, ZNF33B, ZNF341, ZNF347, ZNF35, ZNF354C, ZNF365, ZNF382, ZNF395, ZNF397, ZNF398, ZNF416, ZNF418, ZNF436, ZNF439, ZNF44, ZNF45, ZNF470, ZNF473, ZNF480, ZNF485, ZNF490, ZNF501, ZNF512B, ZNF516, ZNF517, ZNF530, ZNF532, ZNF540, ZNF559, ZNF563, ZNF567, ZNF57, ZNF571, ZNF573, ZNF582, ZNF585B, ZNF597, ZNF600, ZNF607, ZNF609, ZNF613, ZNF626, ZNF639, ZNF641, ZNF665, ZNF669, ZNF674, ZNF677, ZNF683, ZNF69, ZNF70, ZNF75A, ZNF765, ZNF783, ZNF79, ZNF793, ZNF799, ZNF80, ZNF808, ZNF816, ZNF821, ZNF829, ZNF844, ZNF85, ZNF879, ZNF883, ZNF891, ZNRF1, ZSCAN18, ZSCAN21, ZSCAN29, ZSCAN31, ZSCAN9, ZSWIM3, ZSWIM5, ZWILCH, ZWINT, ZXDC
Column: mmc11.xlsx-Time_diff_all_CD8_Class_II-ensembl_gene_id; mmc11.xlsx-Time_diff_all_CD8_Class_II-external_gene_name; mmc16.xlsx-CD8_Class_II-external_gene_name
Caption: Supporting Table S11

Paper: PMC10011506 (part 2 of 2)
